Paper: PMC12518873 (part 1 of 2)
Source: Rummagene, which extracts columns of genes from supplementary tables. Genes are given as human symbols even where the study used another organism, and not in the table's order.

Column: 41598_2025_19590_MOESM1_ESM.xlsx-Supplementary_Table_1-Supplementary_Table_1_The_targets_of_PFOA; 41598_2025_19590_MOESM1_ESM.xlsx-Supplementary_Table_1-Unnamed_2
Genes (2479): CES5A GPAT3 CRH FGF1 ARHGAP44 CXCL8 LMF2 SIGLEC14 CYTL1 NFE2L2 ESRP1 ALAS1 PPP1R15A TNFSF15 TTYH3 POLR1G IGF2R TRIM31 CYP2D6 DPEP1 GLOD4 IL10 HLTF GABRD TCL1B COX6B1 SLC5A6 ACSL3 SGTB DTX2 TIMM23 SMPD2 GFER PIK3C2A BAG2 STAT3 RAB9A LACC1 GRPEL1 INCENP PRSS23 C2 GBP4 SMIM20 PAX6 ALG1 SPP2 HSPA4 E2F2 ADGRG1 PPIF BBC3 TACC3 AP1B1 OSBPL11 TSHB CASP1 SQSTM1 IGFBP2 MAOA MYCL CTBP1 NOX4 MESP1 BEX4 AGMAT PBK SLC51B PDZD8 CPT2 RPL6 PDHA1 COX5B GTF2I ZNF850 TJAP1 VPS33B RPLP2 COX7A2 MMP7 TRDN ITGA5 CHRNA1 KLHL31 MYH7 SLC22A1 PRELID3A SYTL1 LRRC31 GPAT4 CCN1 PDE12 SUN2 ZKSCAN5 GABRA1 CNR1 CHMP2B TIMP2 IFI35 ALPK2 EFNA4 CD200 HACD2 IGSF5 ARID1A PNP VPS33A SNX1 IFNAR2 HINT2 RPS6KL1 GSR PCK1 MAD1L1 PRAME FFAR3 KDM1A KRTAP5-8 PARL SCD PTGR1 SORT1 AARS1 MRM1 CPLANE2 TSPAN11 BRD3 E2F7 TRAM2 ALDH2 RTN4 CYP4F2 KRT10 SBDS DLST WIPI1 FBXO32 TSHR SDF4 ATP6V0A4 RCC1 TNF CRYBA1 RPS2 ABCB4 PLAT NOX1 CYP26B1 PIP4K2B DHRS9 CTPS2 UQCC1 SLC16A13 OXA1L SACK1D SERPIND1 GJA10 H1-3 SHH TPH2 TMEM138 BRICD5 MPST WARS1 TNFRSF9 ATG5 POLR1B APEH PKMYT1 TRA2B SLC7A5 GTF3C1 CARS2 HEPACAM FSHB CAPRIN1 DDB2 SPON2 TSPO2 MAN2B1 ZNF136 JAM3 MRPL42 AP1G2 TAT SCN4A MXD3 IL17B SIN3A F7 F11 PPARA SLC6A4 VPS37B BCL2L1 GLG1 GPR55 SRP72 MNS1 SREBF2 ATP6AP2 BAD PMCH PTP4A1 MMP2 DNAJC11 KNG1 PTPDC1 RFFL DRD3 PPIP5K2 OPA1 HADHA BCAT2 SGPL1 PANK1 HAAO CYP2E1 AKR1B10 FZD9 CXCL10 TEK CYP4F3 NDUFS2 ASF1B TUBB ADA MPRIP MMD RABL6 ENO3 ISG20 BCL2 ATG4B GRPEL2 GAL3ST1 SERPINF1 CIDEC DAPK3 FGFR2 LY6E COPB1 GARIN5A DOT1L PBXIP1 UHRF1 SRSF1 SLC1A3 ATP1B1 GPR61 VPS26A IGFBP3 CCPG1 PDE6C H4C12 ELOVL3 MARK4 ESCO2 LYRM9 RCOR1 NDUFS7 SLC25A11 MAP4K4 SLC38A1 IL24 IL6R OSR2 ABCG1 CR2 ADAMTSL5 SCAMP5 SAFB DUT FAHD1 CREB3L3 OGDH CFI NR1H3 ARL4A MB GLS ALDH6A1 SPX TPX2 SLC2A1 SLC2A3 MGST3 FAS TOP2A SLC6A5 LIPA LTK TRPV2 TYRP1 AMZ1 PRMT5 NDUFS5 SSBP4 GFRA2 VSNL1 LPAR3 GJA1 ACADVL TCEA3 RXRA KCNK17 EDC4 UQCC2 RARA LARS2 TIMM50 ACSL1 MINPP1 PIPOX ACY1 CA6 NDUFAF4 ATG7 RETSAT KLF4 SLC22A9 MRPS26 VWC2L ADORA2A DEPP1 SF3B1 NOL9 NCOA5 C9 SLC2A12 MARVELD3 HNRNPK ENO1 ESR1 ANP32A CLDN1 HMGB1 ESR2 ZNF441 TP53INP2 MFN2 NID1 GATD3 MFSD8 PYY KLF11 TBPL1 PLXND1 HSD17B4 GIPC2 ITGA2 DDB1 IVD EXO1 SLC25A19 SLC22A4 COQ5 SIGLEC10 IGF1 ABI3BP PEG10 TP53 KGD4 AURKB H2BC11 HADHB SRC MAP1B CYP3A5 CYP2C8 MIMS2 TTC23 RPL29 RARRES1 NSD1 MMD2 GAD2 TIPARP NDUFAF5 SAA1 CS ME2 TACR1 PTK2B ZNRF4 CENPW TRIP13 MSH6 TG CDK1 GALT HIBCH ZMAT1 CABP1 SLC25A29 ABL1 ADSS2 RP2 CCR2 FLT3LG AKNA SLCO1B1 DHRS12 SIGMAR1 FAM222B PGRMC1 ADGRD1 VRK1 PLIN1 NUBP2 HPD PCK2 SIGLEC15 IL21R CALCRL GPX3 HMGB2 SIAE ZNF18 RPL10L SAP25 SGK3 TOMM34 HNMT RAB8B ARL16 NKX1-2 TMCO6 RPL7A RPA1 DDX17 CCDC34 NUMA1 SNRPN RACK1 IL27 NFKB1 RPL32 UBE2Q1 BNIP3 AP1M1 CFL2 SLC35F3 TTL APOA4 CSF1 HMGCL SUPT16H EPHB3 GLA LY9 IL27RA SRSF9 LAMP5 ENDOU RPS3A INS TNFSF10 F13B CRABP1 RRM2 SOS1 ZFYVE28 SQLE AMD1 POLQ ELMO2 PRSS36 CLU TPT1 NUBPL NPL GRIK1 MRO UPF1 VSTM2B LBP GTPBP4 CCND1 FAM131B C5AR1 EPCAM GKN2 TRMT10C LRRC23 LIMA1 EFR3B APP DNMT3A PSRC1 LCMT2 CYP27A1 CDC14B PAH LPAR2 PLPP3 CIAO2A KLHDC7B DSC2 OSCAR AICDA TET1 RUMY1 PID1 IL1B NRM TRPV6 PCBP1 POP1 CLGN HNRNPUL2 AGAP1 ARHGAP4 SLC30A1 MYL10 PXN DAPK2 ISCA2 SQOR PGR CEACAM21 DPCD DARS1 SETMAR TRIM42 CACTIN MDFI BTN3A1 MFN1 GABRB1 CYRIA ECPAS CPT1A FMO1 RB1 FAAH LAMB2 WNT11 ETFA SLC23A1 NFATC3 AKR1C1 CENPM RASGRP2 TPM2 CTSD SLC3A2 NCR3LG1 FSCN1 MMP9 ESD ASNS CA9 ACTL7B GPT2 GABRA3 SLCO4A1 HSD17B7 CSAD RXRG CHAC2 GFPT1 IL32 ADI1 GCN1 PLCE1 ABCG2 FBXW7 H2BC15 HSD11B2 DBNDD1 PISD OPLAH SHCBP1 DGKH RPS6 NOL4 CRYBB3 CACFD1 ZNF771 ASPM LRRK1 RPS6KA6 QNG1 CDH1 TSR1 NDUFB11 EIF5B RORB PRSS1 RGMB HIF1A FOLR1 NISCH CCDC28A PFN2 GRIN1 RNF125 LGALS9C NR1I2 ACAT1 HMGA1 PLG GAD1 RETREG2 ADH4 MGLL CTNND1 KCNH2 DGCR6 GABARAPL1 PPP1R12C PANK2 PIGU TXLNA PTGS1 TTK SPRYD4 MBL2 GABRB2 KBTBD11 NR4A1 FGF21 H4C8 NOX3 UNC13C SGTA NEXMIF NANOG CRABP2 ENTPD8 MRPL4 GSTO1 TMEM177 PKLR MPP7 TREM1 CPZ SORBS1 BAIAP2L1 ITPR1 EEF1D ITGA1 UGDH GLRX TNFRSF10B RPA3 IFIT3 CPNE2 GSDME SKIL NQO1 SPRED1 COL6A3 PLXNB2 TBC1D10B BCAS3 GHITM ZGPAT ACACA GRIK2 RUMY3 FBXO5 GFAP PCSK6 GOT2 NDUFA7 MCU GPRIN3 CGA RPS28 TSC22D3 P3H1 FYCO1 FMNL2 LAMTOR1 NOXRED1 ABCC2 WARS2 SLC35E3 KLHL21 HBEGF FAHD2A MCM10 ODAD2 LEPR CCDC112 FASTK MLLT3 ERN1 CA5B GYPE SAE1 TSPAN6 DECR1 RHOBTB2 HSD17B10 EGR1 INO80E CCDC50 GALNT2 SLC25A13 SERPINA3 CCL7 CSTA SMC1A H1-0 CMTM1 MTHFD2 SERAC1 MCCC1 CYP2C19 GLRA1 ERBIN TRPC1 TENM3 POLRMT EYA4 WDR5 F10 ZNF337 RNASEH2A TGFB2 HDAC7 SERTAD4 NHSL1 PTEN F3 ARL6IP6 MERTK HFM1 CES1 INTS7 CD55 SYT7 TNFRSF10A FAH FOXRED1 NT5C3A CDK9 DARS2 EPHB2 IL33R TET2 TRIB1 DHCR7 SDR9C7 RBM41 TICRR MYL9 GET3 RPL13 CYP7A1 IZUMO2 TOMM40 LYRM1 TTC21A SERPINA1 CARS1 PGAM1 CD3E PTGES2 KIF15 PSMB1 VEGFA CLIC4 NPEPPS GAB2 NUDC SLC17A5 METAP2 GNAS WNT10B ACSL6 ATG14 SPNS3 NFATC1 PDGFRA GSTO2 RFC1 POFUT4 TMEM154 LTB4R2 CXCL3 NCAPG ZDHHC11 NFAM1 MRPL1 BIRC5 SUSD2 FPR2 CDC25B CES2 RPSA TAS2R50 RAD51AP1 CCL1 MAP3K9 SAC3D1 PIGT KCNK6 MTX3 GOPC RUMY4 MT-CO3 GNAI2 ABAT MEP1B PUS1 TMEM41A PTGS2 EIF5AL1 DGLUCY CENPE SLC1A5 LTBP1 MFAP4 C1D WDHD1 OSGIN1 CNNM4 TMTC1 SLC12A6 CBLB CYP2S1 PLIN2 DNA2 ARMC1 CXCR4 ACAD11 ABCA1 WIZ ABCC3 DEPDC1B ETFB CAMKK1 BRPF1 SLC16A6 MCAT APOA5 NOL6 CTNNAL1 FKBP14 TMEM192 ARFGAP1 CCND3 GTPBP3 RPLP0 NEDD9 FAAH2 LIF KRT18 MTTP FADS1 GPRC5B C5orf15 CDK2 ORM1 NFKBIE EWSR1 OCIAD2 MAPK11 ACOX1 DIO1 SLC25A1 CXCL12 TREML2 CROT RTF2 JUN SREBF1 EXD2 BSPRY ALPG YTHDC1 SRP9 EBI3 FBXO41 RPUSD4 MX2 DNAJC24 PTGFRN APLF SLC16A4 SNRPD3 H2BC21 CARD11 FABP6 AOX1 GTF3C3 PKD1 S100G HILPDA RYR2 GAN AMBP ELOVL7 TET3 IRAK4 PITPNM2 NANS SLC43A1 TRPA1 EIF3J FBXO24 PLXNA4 HCAR2 DHCR24 B4GAT1 CYP4A22 FAM168A NR1H2 IDH3A IFT70A TMPRSS3 AHSG CXCL1 ETV5 FABP5 RAD54L RPL36A CDCA5 IGLL1 NPC1L1 MZB1 FOXN4 CEBPG RCN2 COX5A ATL2 WNK3 ARG1 LPAR6 PLS3 KIF20B AGXT2 SESN2 MAP3K14 PCSK4 TIMP3 POLR3H TTR NIBAN1 NDUFAB1 MEP1A SH3YL1 AFP NOS3 CYP3A7 PRB2 RAB24 THBS2 PCYT1A SLC25A20 SLC4A7 SLC25A34 P3H3 GREM2 RPL23A PDCD10 IRAK1 TYK2 MAP4K1 G3BP1 OLIG3 LGALS7B SAR1A STC2 UNC93B1 CFLAR S100P IRAK2 RPS3 ACKR4 CYP2W1 MCM3 GAL GSTA2 KIFC1 ZBTB38 IL6ST FAM162A CKS1B ERVFRD-1 DENND1C CD163 KCNK7 STAT1 PIP5KL1 CXXC5 PTAFR SF3B3 KIF21B SDK2 LPAR5 DRC5 ANKRD40 RAB3D DSC1 TMEM121B NFXL1 ANK3 OAS1 PITRM1 CYP3A4 RARB REG4 TMEM214 ANKHD1 ARAP1 PLSCR1 GAS2 KAT2A PIK3CD SEMA3F MTG1 LIN7B TRABD NLRC5 WFDC8 CYP4V2 FURIN MDM4 TRIM65 UGT2B4 PTTG1 TPK1 TXNRD2 HIVEP3 IBA57 PTPN2 NOL3 COPA FAIM2 CDC42EP4 MT-CO2 MVK LGALS3BP SEMA6A MBD3L1 TLR4 PAG1 BCO1 PVR SULT1B1 CDKN2A KAT6A HCRTR2 MACROD1 CREM PYCR2 ZNF609 SULT2A1 RPL17 ADRB1 MAFF DDX5 VTN S1PR5 CFTR HAUS8 AK3 AP5Z1 FPR1 ANKRD22 RIMBP3C ZNF614 DNAH6 ALKBH1 ZC3H15 SPG7 ADAMTSL2 HSPA6 LRRC25 ASXL1 FILIP1L IGFBP4 PIGY GLB1 APOL2 COA4 PHLDA1 EEF1A1 CAT TPBG HNF1A GNPDA1 IL37 SNRPC RMDN1 GSTA5 HAX1 SNRPA1 ATG3 RETN MTFP1 PRCP CEL CIB1 CRLF1 SLC2A4 SPATA20 ALOX12 ID3 NFIL3 MDH1 ARAF IFIT5 OIP5 STAR LONP1 ABHD10 PNPLA8 TRIM2 ELOVL1 AHRR CHMP4B LASP1 ATP5F1E ACVRL1 VEGFB NFS1 TUFT1 RASGRP1 UCP2 RARG ASIC3 ANKRD1 CNTNAP3B CDC37L1 SLC38A2 TMEM198 FGB IL4 CHAC1 GPX1 RNASE3 ADSL NOS2 TDRKH TFF1 ETV4 CEBPA PIK3C3 SCN3A TXNRD1 HMGCR PYGM PRPF3 TTF1 SLC25A6 TPMT AP1G1 SPC25 BRINP1 ANXA5 FABP4 GCSH DAG1 ALOX15B TCEA1 PANK3 PDK2 RAG2 PLAAT4 RASSF6 HAO2 SPA17 RPS25 RELA MPEG1 YARS1 SERPINB1 EPHB4 ITGAL TCL1A TYSND1 SETBP1 ADAM7 USP18 RPS19 PNKD SH3GLB1 TMA7 NPC2 RPS21 CASP3 M6PR CDKN1B MRPL3 RND3 HKDC1 FBRS GALNT1 DHX30 ASF1A ACP1 TUBA1B TIGIT ERICH5 WNT4 DMGDH ANKS1B SCRN2 AGRN MTX1 MAIP1 TMCC2 LDHA ATG9A FAM227B ATP1A1 GOLPH3L LRRC49 EIF3D RFC2 ZNF717 CPLX2 ZNF541 SLC1A4 HSD17B3 MFF BCLAF3 SCO1 CCNE1 SUMO2 FADS2 PPM1G TRAP1 THOC6 ALOX5 HSH2D FBLL1 RBBP4 THOP1 PIP4P1 DVL3 PDIA3 RPL18 SH3BGRL2 CERKL CEP78 PEG3 KYNU CRP RIOX1 CTDSPL2 CNN2 PRKD2 TGFBR3 COX15 RGS13 SDC1 H1-2 UBE2C ULBP1 EMC7 OPRPN NTSR2 PLIN4 UGT1A1 HSD3B1 KIRREL1 GET1 ADIPOQ GNL3 RGS11 ITGB3 CHDH CCL22 THEM4 TMEM52B MKKS SECTM1 ALDH7A1 SERPINB2 NR4A2 ZBTB48 OAS2 CCDC166 UNC13B KRTAP13-2 YAP1 ALS2CL TAF5 NDUFA12 HDLBP CDKAL1 PDS5B CCNA2 MUC4 ADH1B FOXA1 ABCC4 GSPT1 GPX2 CRIPT RPS17 EPHX2 CD33 CATSPERG SERPINA5 RRP12 ORM2 DCLK1 GABRA2 COL17A1 GOLGA3 BNC1 RGS3 KIF11 CLPTM1 MYBL1 ODF2 DIP2B TRIM48 GJA4 RPL14 CBLN4 B4GALT5 ADH1C FGFRL1 TGFBR1 AMN ADGRG3 LOX FER PLOD1 APOA1 ERVW-1 NARS2 ITGAD CNTLN TAS2R8 SHQ1 SLC11A1 TMPO ITGB8 ATF3 NUDCD3 PCLO FAM20B IL6 MT1H STAT4 CAPG SH3BP2 SLFN5 SLC10A2 DYNC1I2 GABBR1 SRGAP3 RECQL4 PIK3CB NRG1 CRAT CORO6 SHC4 SLC36A1 SPP1 SLMAP PLAU TLR6 CISD1 COA6 SKA3 TACC1 SNX22 KRT7 GBA3 HMGCS2 HSDL1 ENOX1 PRTG NR0B2 RIMBP3 FOXM1 TGFBR2 RPL34 CYP24A1 STX4 HTRA2 NPIPB2 ARHGAP18 RUMY2 ETFDH SET CD14 ABCB1 CLYBL ABCC5 SLC25A30 CASP9 LCE3C MAZ PACS2 NXF2 HSPD1 STMN1 PRKAA1 AMT SERPINB10 SCT ELOVL4 ENPP3 DNAJC9 SPC24 TST PCDHB15 CPS1 UGT2B10 ABCB11 TEN1 IL7R HCFC1 HIBADH P2RY8 TCIRG1 ATP8B3 TRMT1L CDC25C NDRG1 IFI6 GXYLT1 AFAP1L2 SUOX DNMT3B RPS13 AKAP12 NDUFB1 FAM228B SRPRB ACADM PPA2 GARS1 SPRY4 CIT ZBTB8A IL1R1 FABP1 BPHL HLA-DQA2 ABCG8 SYTL2 DHFR SLC25A22 ASZ1 SURF6 SEC24A NOL7 CD2AP IFIT2 PSMD2 ALB CAMSAP2 P3H4 SERPINE2 KCNK3 GABRR1 CD52 PCSK9 GABRA5 NT5C TAS1R1 ETV7 LSS ARHGDIG CYB5A CYP1A1 SYNJ2BP TMX2 GPRC5C ULK3 HDAC2 ERP27 PHGDH SULT1E1 ACO2 PER3 NDUFA10 E2F8 S100B GLT8D1 SLC7A3 TK1 STX7 NFU1 PCMT1 POU5F1 RPL4 PSAP HMOX1 LILRB2 SUV39H1 ORC1 IGFBP1 FMNL3 GPX8 FCER2 RRAD GPR83 CYB5B ASPHD2 TMCC3 CBY2 FDFT1 RBM14 ACAA2 HAVCR1 P4HA1 KPNA2 DRD5 BCR ELF3 VPS29 FGFR4 BAX P2RY10 PAPPA2 TPD52L1 GGH JAG1 ATAD2 GIGYF2 ANLN PTPRU SLC6A14 ABCC1 ARHGEF2 HP TIMM9 COX7C CNBD1 SLCO2A1 SFI1 RNF187 CDC27 GPR6 CCL5 MAP1S LIFR MYC HERC6 PIGM CASP6 OLFML2B NTF3 BEST1 LAMP3 PTGER2 APOB VTI1A ZBTB37 MX1 OCIAD1 LRR1 ATRIP NEU1 SLC6A9 FSTL1 KCNK9 FIRRM CDK6 NFKBIA SLC19A2 IPO4 NIBAN2 DTYMK GABARAP CAVIN2 TMT1A KCNN4 GH2 TGFB1 CCN5 STAB1 ACSS2 CHD4 IDI1 CDC45 ACOT9 HOXB9 FOLH1 TAP1 TK2 EFEMP1 BEST3 TP63 P2RX1 GPX4 UNC13D CBX4 KCNK4 LAP3 MAGEA8 HLA-DRB1 DAB2 MAP1LC3B ATF6 PCTP NDUFA2 MARK3 PLEKHG4B SLC6A6 DRD2 ACSL5 MRPL46 SEC23IP ARG2 YARS2 TAC1 ZRSR2 ALAD PDZK1IP1 GCK PARK7 DNM1L SEC13 FASTKD2 RGCC KIF24 RMDN3 ETFBKMT ALDH1L2 THEM6 GPC3 CMPK2 PPARD PCNA RRM1 ABCG5 TMEM236 TMEM11 IFRD1 AGT AOC3 CTNNB1 DVL1 AK4 HCAR3 CHORDC1 CAPN10 MTREX C1QTNF6 GBE1 TUBA4A C5 FABP9 CFAP73 OR5AK2 NT5DC3 GATAD2A CDKN1A DLD MEI1 PDZK1 REEP6 DLG2 SCARB1 GALNT3 SARS1 RPS10 RASL10B ASIC1 HBA1 TIMM8B SLC19A3 AIF1L SLC22A12 HSPA8 MVB12B FGFBP1 ASGR1 CHRNB4 LMBRD1 IL1A CLEC5A NR1I3 TGIF2 CLUH ACP3 GPR35 CALD1 SSR2 CXCL2 TTC9C AADACL2 ZNF331 ARHGEF19 CHIA SPHK1 KDM6B BLMH SNRPD2 CRISPLD1 MYO19 TNFSF4 CIITA ATP1A2 RPL28 FGG CILP STUM FASN ADH1A CYP2A6 ZC3H4 MYRFL NUDT1 LAMC2 APEX1 TBC1D10C FHL1 CYP11A1 GABBR2 PMVK CNTN4 RXRB DNASE2 PAX8 PTPN11 MMP11 SUV39H2 HRAS FABP2 ITIH2 OXNAD1 DNMT1 TEDC2 GPT IER3 GABRA6 WDR62 GOLGA8A HSPB1 VILL SDHB HARS2 S100A13 WIF1 ERBB3 SPTLC2 ZNF474 EPDR1 RETREG3 PRDX6 GOT1 TMEM87B CD300LG TNFRSF21 RAB3IP BTN3A2 VDR FASTKD5 ZNF487 KAZN CYP39A1 PCDHB16 WFS1 PPM1L TXNIP JAK2 AGPAT2 ZNF530 FTH1 GLB1L CLDN8 TUBB4B ASS1 SLC22A6 CMAS SIX5 PRAP1 TOP1 BRD4 TNC KHDRBS1 LIPC FAT1 SIAH2 MAP3K13 ITGB2 VASN ITPKA PRNP COL5A2 KIAA2013 HLA-DRB5 HELLS HBQ1 TIMM13 PAFAH1B3 NCKAP1 CPT1B TRIM24 SYMPK SLC25A24 FGFR1OP2 EHD4 GNA13 FKBP7 SLC27A1 FKBP4 SLC6A1 INHBE SPTLC1 EPHA5 S100A14 GBA2 HNF4A FFAR2 MCHR1 TFB2M ACACB SIGLEC9 ROR2 THNSL1 USP6 CD22 ECE1 CCR5 WBP4 ALOX15 QARS1 KAT6B GCLM HGF CTSW KHSRP GCM1 STAM FKBP9 FBXO2 ENTPD7 CCAR2 AKR7A2 CYP4A11 DDR2 SLC22A2 OAS3 GABRR2 PAFAH1B1 HMGCS1 ZNF695 ZGRF1 SCYL1 ZNF25 LTB H2BC5 XYLT1 HSPA5 KRT6A DSG2 SLC22A8 CHMP6 IFIH1 COPG1 IMMP2L FDPS NELL2 OVOL1 SAMD9 CCN2 CLCA2 IGF2 BRI3BP ZNF430 RAD23B GLCE ENGASE SMPD1 MCRIP1 SDC3 CCDC150 DDIT3 NCAPH EPS8L2 ATP5F1B MYO1D DIABLO CYP2R1 SNX3 H3-4 CALU SLC22A11 HTR3A CST3 MLLT11 AGK MIX23 OTC LAMA5 GLI1 MAGI1 STKLD1 SLC6A17 CYP19A1 DUSP1 UGT2B7 FMO5 GPR31 AUNIP JOSD2 ERICH6B IFNL3 BCKDHB HDC MDK SLC7A11 GDF15 TIMM10 EXTL1 POR C1QBP HMMR ACSF3 MAT2A RXFP1 SBF1 VCF2 BAIAP3 THRSP MT-CYB STOML2 PLXNA1 RIN3 SLC6A15 GPBAR1 METTL4 GBA1 BGLAP PIK3R1 ACOX2 MCMDC2 NRGN ANGPTL4 IFI44 S100A4 CBARP STRAP ATP5F1C TFRC GK CSTL1 MAOB HPS5 DNAJB7 TUBA1C HSD17B13 PKP3 URM1 LIPG FBXL4 CXCL9 EXT2 MYO1B GRXCR1 NSUN2 KITLG RAP2B PLA2G12B EEF2 DDX19A GFPT2 ITM2B IL4I1 LGALS8 PSAT1 HEG1 RTKN2 GART TNK1 DTWD2 LAT DYNC1LI1 GPRC5A WDR54 PPIP5K1 ELN DDC HCAR1 MMP8 RABAC1 CCDC69 REXO2 ANP32B GABRB3 GALNT6 FFAR1 FKBP5 KLK15 NDUFA6 ALPL MAGI2 TAOK1 TUBB2A HJURP NDUFA13 PPARG AASS NDUFB10 GTSE1 COL5A1 ZPLD1 CENPN RPL27A SLC25A4 RPL3 IGLL5 XKR5 MAP1LC3A ACTRT2 SLC43A3 MPZ CERS4 P4HA2 KCNJ10 FCGR2A SLC27A2 EHHADH PRRC1 FFAR4 TNR POU3F1 MKI67 SGO1 STX18 BAK1 GSTM3 ELOVL2 SERPINE1 GOLPH3 KIF20A NLRP3 ACADSB CYSTM1 SYTL5 H2BC18 BANF1 ZNF674 QRFPR LDLR GRIK5 RFC5 ZP1 VLDLR LMO2 REEP4 UMPS CNR2 ITPR3 TRIB3 NMNAT1 PTGER1 RHOXF2B PGF SLC35B2 CHCHD2 ZNF629 NLN RIBC2 CD36 CCL2 PDLIM7 SLC33A1 CHST3 TLR3 SEC31A PLS1 WFIKKN2 ZNF460 NCAPD2 TUB FGA APOE CSNK2B CTSH IGSF1 LPAR1 FOS FGF23 CYP51A1 GNG13 MTHFD1L CCL20 HTR2A ISCU CYCS CADM1 NIPSNAP3A INPPL1 AAK1 A2M ELOVL6 STT3B BAZ2A PPP2R3A F2RL2 OLFM1 ARHGEF9 ACAT2 CHRM5 ATM NDUFB9 SFMBT2 AR SLC26A7 RNF207 RPS20 MT-ND3 PEX11A GMPS SENP3 IGSF11 NDC80 SIGLEC7 BLM DIRAS1 RBBP7 PAWR THRA DAO DHX29 ERRFI1 ZBTB20 FANCA CDK5 TAOK2 NAPA ECT2 SLC23A2 CHCHD4 DIS3L HEPACAM2 PDK4 AOC2 GABARAPL2 PCCB ANKAR TRIR KIAA0319L IGF1R KCNK5 CAPN5 LEMD1 RPL8 FHOD1 CYP2J2 ANTXR2 DPP7 PLK4 ARMCX3 AKR1C2 MAPK3 COMT NIPSNAP1 ZNF583 TAOK3 COX20 ARL6IP5 PRAMEF10 KIF18A NDUFA9 ZNF784 SEPTIN9 LPA RAB1B ELOVL5 PRPF6 ITGB6 GRIK3 EIF5 ASB14 ZNF286A TCHP UQCRFS1 DDX60 NUPR1 CCNB1 RFESD TSPAN9 NSDHL ZDHHC15 RAB13 EPHA2 SSRP1 KIF2C ZBTB7C SCN1A MAPK1 CDV3 CD46 ZNF624 KIF22 ZAP70 HSD11B1 CAVIN1 B2M FUS CBR4 G6PC1 SMC2 HEXD TF RFPL4A RAB11FIP4 UNC79 OPN5 OAT ADPGK APOL6 NTRK1 EOGT GSTP1 LRRN1 CD79B STAG3 RAG1 BCAT1 HINT1 SNX4 ASAH1 SLC37A1 ADAM10 ARAP2 PPIL6 DCHS1 STON2 SNAI2 SLC41A2 ITIH3 PNPT1 SLC27A5 SLC26A11 TNS3 ANXA4 SLC1A1 P2RX7 APRT PLCD3 BRDT RILPL2 CACNA1F ARSA KATNB1 SLC35C1 MAP4K2 DPYSL4 CR1L KLHL29 TWNK IFIT1 CNNM3 TMEM14C FEN1 TELO2 C6 ERCC6L PSPC1 CLSPN NDUFA5 TEX264 FHL2 MCM4 MTCH1 CNP ERMP1 TROAP AKAP1 FGF20 SOD2 FBL CYP2B6 MCM5 ACSL4 LYPLA1 BCL2L11 FAM111B DUSP9 SNAI1 RARRES2 NUFIP1 ADAR RAB27A SLC25A47 HSD17B1 ACSS3 THOC7 BAAT AHCY POC1A BUB1B ZSCAN21 VSIR DRG1 FBN3 CYP4F11 BATF3 ERBB2 ETHE1 ZNF615 HNRNPLL ACOT12 KRT79 HP1BP3 SLC1A2 DNM2 LRP1 HOXB3 DMAC2L HDAC4 CDK4 ALDH9A1 SYT14 EEF1G TMEM272 RUBCNL CTSB ACSF2 CYP26A1 CLEC2D H1-10 SLC10A1 RAD51 KCNJ1 PPP1R14B MSMO1 CSRP3 NCOR2 CNTNAP1 IDH3B NAALAD2 NDUFS6 AKT1 RPL24 GRN IKBIP CKAP4 TEC SLC5A1 CABLES1 SDC2 ADM2 NR1H4 FLT1 ENG PSMB9 FAM241A NDUFS4 C3 DNAJB1 MTARC2 LMNTD1 AGXT NPC1 FABP7 ART4 CLOCK DOCK7 COX6C ITGA6 CDCA3 MAD2L1 SAA2 SLC27A4 SUCLG1 PROS1 NME1 KIF14 VPREB1 TNS1 FABP3 ALDH5A1 CNN3 IMPDH2 CDCA8 HOXB13 CIDEA AGFG2 GPR22 GDAP1 APOA2 LGALS1 MORF4L1 KIF18B TRIM29 GABRA4 APOC1 ME1 ALPP HPDL ARRDC3 SLC7A8 XAF1 G0S2 TSTD2 GABRG2 NAA30 C1QTNF5 HDAC5 KLF5 GDPD3 EFCC1 TPD52L3 H1-4 WNT5A RENBP DCXR LGALS3 CFB MIPEP CETN2 KRT19 GAA CLEC18A EIF4EBP1 AQP9 H2AC6 GCDH CDKN1C ATF4 ESPL1 TSFM H2AC11 PIK3C2B TUBGCP2 LPAR4 BAG6 HNRNPCL4 TARS1 ZNF697 FOXJ2 LRMDA MISP AGPAT1 BAIAP2 CLPP LRRC47 ITGB7 PEBP1 FICD MAGEE1 FCGRT PHKA2 SERPINB6 NDUFAF2 TMEM230 CYP1A2 SIGLEC8 C1S TFDP1 CHST9 NOP53 PDZD7 SMAD3 YOD1 OCLN COL18A1 STIP1 PAFAH1B2 AUH PYGB PSMC3 PDGFRB SLC17A8 FA2H JAK1 PNPLA3 ACOT2 XPO5 MAP2K2 TECR NAAA CHD1L SUSD4 SLC22A10 PPM1E CXCL5 CRTC3

Column: 41598_2025_19590_MOESM1_ESM.xlsx-Supplementary_Table_2-Supplementary_Table_2_The_targets_of_PFOS; 41598_2025_19590_MOESM1_ESM.xlsx-Supplementary_Table_2-Unnamed_2
Genes (1766): VPS13A SLC5A1 CGB7 MAPK1 ZEB1 TYRP1 DNAJC21 SERPINA6 LEMD1 IRAK1 CCDC110 CLVS1 ERICH5 PIKFYVE TSHB PCSK4 STAT3 LAT LSP1 CD22 ACSL3 RPL13 TEK THRB BCLAF3 HES1 ITGB8 UGGT2 LRAT HSD17B1 RND3 NR1H2 ADORA3 ANXA10 UFM1 BLZF1 UGT2B10 RARRES1 CACNA1B ZNF418 ACTR6 UFL1 SMG1 NCKAP1 ZNF292 DKK1 CEP57 ALK USP47 RASD2 PPP1R3B MCAT PCDHB15 UGT2B7 ZNF37A SLC38A4 SMC5 CYP27A1 KCNN4 SIGLEC8 ELMO1 LAMC2 GMFB MBNL1 ACVRL1 IFI44 CD36 VSTM2B CIRSR RUVBL2 LGR4 LRRCC1 NUDCD3 ARHGAP42 EFNA4 ELOVL4 FFAR3 VPS50 ATF4 CYP2D6 MAPK8 ZRSR2 PAF1 RHOXF2B CMAS HYCC1 ETAA1 MAZ APRT AKNA UACA DNMT1 RAG2 SMPD1 ZNF326 FMR1 HEXD RPL8 TACR1 MRPS15 CYP7A1 CNR1 RPL21 COX7A2L FLVCR2 HAT1 CYP1A2 CHM PI4K2B PPARG SCP2 ROCK1 ADH6 NPC1L1 MIB1 AKR1C8 SERPINE1 MERTK REEP3 LUC7L3 TJP1 ABCB1 GIPC1 DVL3 CYP2E1 PDK4 SSX2IP ABCB11 SLC1A3 GLB1 FNDC3A SAP25 HSPA5 ROCK2 TYK2 GBA3 HEG1 BIRC3 EGR3 RPLP2 RIPK3 LPAR1 ANGPTL3 GAD1 KRIT1 MEP1A MAP3K21 MOB3B CLPTM1L SLC25A34 KCNS3 MRPS18A HPSE ENKUR SMIM30 METTL15 RBM41 SCT HNRNPH1 PCNA NABP1 PCDHA1 BIRC2 GJA10 STAB1 SLCO4C1 KCNJ1 CREB3L3 GBA1 ASAH1 SKIC3 IFT81 GPX8 NANOG PCM1 GPAT4 SLC51A ERVW-1 PCK2 ARHGAP33 WBP4 SAT1 PDZK1IP1 EBP CCR4 HNRNPDL AKAP9 PDE3B FGL2 CYP11B2 SENP7 MMP8 GRB14 H3-4 FBXO32 CBLN4 FPR3 IDI1 PLXND1 MIF GATAD2A YES1 SURF6 NFKB1 SWT1 GABRB2 CTNND2 HDAC11 GCM1 FUS EPPK1 KRT17 ALPP INSIG1 DNAJC13 USP38 TFF1 PDGFRB TBK1 GABRR1 CSTL1 PLS3 VCF2 TRIM65 OTC CCNE1 GLRA1 ANP32E ADSS2 IFNG DHCR24 ZNF254 DNAJB14 POLR1C RAG1 ELF3 LASP1 HCAR3 TMTC3 CXCR6 KCNK9 CYP3A5 PLD1 MAP3K14 PHKA2 NEMF NIPBL IFT20 ESR1 FADS2 IGF1R P2RX7 MDH1 SAMSN1 ACSL4 PCTP HPD IL4R TFPI ACTR10 FAM91A1 ZFYVE28 MON2 ANGPTL4 CLSPN ALPL LTB PWWP3B CWC27 PUS7L ZNF638 GARS1 SLC6A14 ECT2 CNTNAP3B NUBP2 AHSG CEP78 SERPIND1 PGF YOD1 TGFBR1 UGT2B4 SRSF9 SLC7A9 FASLG MMP9 RESF1 RGCC HNF4A ZC3H15 CYP4F2 GOLGA4 HNRNPCL4 LPAR2 GPRC5C PRDX6 FOXO3 MAP4K1 MARVELD3 BRMS1 PGD AXIN1 AHI1 EEF2 RNASE3 RASL11A CASP9 SAA1 TMEM272 NCOR2 LRRC47 KLF9 CPED1 PLIN2 CTBP1 TRMT11 TBPL1 MGP KRCC1 TNK1 TCEAL9 YTHDC2 S100A9 ZBTB41 LRRC71 PBLD CYP4F11 FFAR1 ANP32B JMJD1C ALDH1A1 EDEM3 PRMT5 WASHC4 ALDH8A1 ANKRD2 IL17B SLC1A2 PLK2 ENPP4 RAB27B MARK4 CFHR3 KIF11 PARP1 MYRFL YARS1 EMC2 RBM26 TMEM263 PPIL4 PPIG SIGLEC15 CDH5 TMEM178B SOX2 CCR1 ACSS2 RARA CCND1 FBXL4 PIK3R1 UNC13C GSTO1 BLM NUAK2 ENPP1 ESCO1 HDAC10 APOE INAVA ZNF540 NFATC1 ZNF441 SAMD9L SFMBT2 ZDBF2 ZAP70 ENO3 KRT80 SOX9 CD38 MT-ND3 CRIPT PPM1G SLC38A1 ULK3 ADAM7 FSHB N4BP2 FRA10AC1 RANBP3L CD2AP ZNF845 PIPOX DCLRE1A SLC6A6 KCNK17 SELP TRIQK S100P ZNF569 PLAAT4 CSF3 RIDA ZNF224 CCDC82 ZNF770 LAMB3 ATOSA PTGS2 LPAR4 ARRDC3 ERMP1 SMTN SHPRH CCL3 GABRA4 NOX1 WDHD1 INO80D RXRG GPRC5B PRKCI IER3 GBA2 ANKS1B TEX9 FBXO39 PIGY CDK5 DYNC2LI1 VILL CFAP69 ROR2 ADAMTS20 CNTN3 ABCG2 PIK3C2B SLC1A4 FKBP5 INS SIGLEC14 MCHR1 IL6ST C2CD4A PHF6 ABCA1 APOA1 CHRNB4 SLC10A1 CASP14 RPS6KA6 RXRA SERTAD4 MALT1 TRMT1L KCTD3 DIO1 SLC30A1 OPN5 CCR2 ZNF337 ESF1 KTN1 FAM168A ASH1L MTTP SLC17A4 SLC22A10 WNT5A BDP1 AKR1C1 TRIB3 IGF1 ATP8A1 GPD1 SLC23A2 CREBZF TET3 MICU2 CLGN FRK CEP120 ARHGAP5 IL10 CCR6 PYY TP53INP2 ATF3 ARL5B NISCH NOP58 MPRIP RGS1 CCDC68 F13B ZNF302 MTFP1 ZNF684 AURKB TPH2 FGF20 INTS7 ZNF92 RARG SPX KCNE1 POLR3H CHD1 LRRK2 UBE2D1 NEDD4 CENPQ CRYZ ITGA6 CD86 AGPAT1 SLC17A9 CALD1 STYX VEGFA RABL6 GDA BTAF1 ZNF850 PSAT1 CXCL9 SLC6A12 DLG1 IGFBP3 FBRS C1QTNF6 THNSL1 EXO1 GABARAP ACOT2 KIF5B ZNF138 NAAA NPAS1 GABRA3 PID1 CES1 KCNK3 TIMM50 SCN1A TGIF2 TRPM8 LARP7 ABCB10 PHIP ZNF680 ACOT12 IDH3B SIGLEC7 ID3 CCDC186 SLC22A1 GEN1 ALOX5 STRN3 ARMC10 ENPP2 EPRS1 GPR35 HERPUD1 NAA30 RPL28 ZNF267 DAB1 FABP2 ZNF83 APLF PANK2 MC2R SLC2A4 APBA1 TUT7 TEX30 PNISR LRRC28 MTX3 GABRA6 ATRX TTR IER2 SP3 SLC27A2 FMO5 ESR2 HPGD FBXW7 ASNS HECA TREM1 EXOSC5 HDAC7 PPP1R12C ERGIC2 RFPL4A SF3B1 SYT8 TNFSF10 SIRT3 SCOC DLG2 DHRS3 NARS1 USP6 DRC5 SLC7A5 CCL20 PTK2 SNX10 GIGYF2 SESN2 CYB5B DHX29 GCN1 RECQL ASF1A HMGA1 PKD2L2 GDF15 GCLM KIAA1586 GOLM2 CYP21A2 HAVCR1 GRIK3 LDLR EIF3D GBP3 PPARA ADORA2B DMKN CHMP3 HCAR2 MCRIP2 ACACA NPL FAT1 SPP2 SLC27A4 GRM5 TNFSF15 PLAU SLC25A47 SPP1 POLI SERINC1 SLC7A8 KIDINS220 TKT SERPINA7 EGR1 KAT6A CCR7 COL27A1 SDSL FETUB PPID AHCY TRIM29 TP53 LRRC23 DLX5 VLDLR CHAC1 ATP5F1E CP STK33 IDO1 PIK3CB POU3F1 FCHO2 RIF1 CTSL NADK2 TET1 ZSCAN21 ATP6V0E1 PNPLA3 GRIK2 CYP2A6 PRAME KLF4 HMGCS2 ADH1B ACSF2 ARID4A HMGN5 TPD52L3 CDC37L1 MSMO1 NAALAD2 LRRC31 TAP1 GSTA5 ZNF449 ISL1 SREBF2 ATF2 FURIN SLC19A3 ALYREF GABBR2 YAE1 MTOR PLCXD1 C1D ABCC3 ADAM9 IRF2BP1 LPL STAG2 PAXBP1 MME SH3BGRL2 QARS1 SLC6A4 GABRD CYCS CASP1 HSD11B2 TWF1 GLI1 ACSL1 IGFBP6 PARP14 FABP3 SLC16A10 CA6 CCL2 ZNF136 UBQLN1 GPAT3 ARG1 VPS13C TGDS FGG GET3 DGLUCY CACNA1H DNASE2 GNMT IL1R2 PI3 CBLB EPHX1 CDKN2C CDK4 SULT1E1 SNX16 ANKRD18A SDR9C7 ALCAM ARHGEF19 F3 ASPG ZBED11 CD46 CMTM1 CTNNB1 B4GALT5 IGFBP2 ODR4 DPP9 FAAH2 APOA2 GABRA5 CYP3A4 CIITA HOXD8 NSUN2 TBC1D10C ZUP1 SLC1A5 PCDHA11 PRAP1 NECTIN3 WSB1 PTGER1 AP5Z1 CCDC28A ACSL5 SREBF1 NRBP2 ZFHX4 SCD MIER1 PDE3A RIMBP3C HNRNPC GALNT3 CYP4A22 NR0B2 ZPLD1 LYSMD3 LIN7C POLRMT CLK1 SLC25A36 CTPS2 EXOSC1 PLXNB2 RASGRP2 SLC17A8 PPARD LIG4 SSR2 RPS5 ERVFRD-1 KHDC4 HMGCS1 IFNA10 AIMP2 WHR1 EIF3J AHNAK2 TAS2R50 B4GALT2 GABARAPL2 PDE8A TRIM31 NBPF12 DEK IL1B ALAS1 AGL ACSF3 ODF2 PSRC1 PRSS36 FGFR1OP2 SLCO2A1 NFKBIE FDFT1 HSD17B4 TDRD15 ALDOA SNX4 TELO2 BRPF1 STKLD1 DUSP9 ELOVL3 S1PR4 H3C8 RPS2 SUSD4 STAR SOS2 ALDOB NOL6 SERAC1 TAOK1 ZKSCAN5 MPP7 ABCA6 ARL4A ZNF614 OSBPL8 ZNF609 SRP9 OAT SLC27A5 ENGASE OFD1 BLTP1 FFAR4 SCARB1 RLF DPP7 MATN3 ZRANB2 ETFBKMT MYRIP THOP1 FABP6 ATP5PD CD14 TAT KRT24 KLF11 DNAI7 RMI1 SLC37A1 SLC27A1 FARSB ADGRG2 SNRNP48 NOX3 SMCHD1 CDK7 CLEC2B IL27 H4C12 REV3L PTGER2 SREK1 BCHE DSG2 EPHA4 SPARC REL TIGIT PARK7 SLC25A6 ALDH3A1 CCR3 GABRB1 CYP1A1 SLC2A13 LEP TYSND1 DUSP13B FASTK KIF21A INO80E ACOT7 ITGA2 BCAS2 LARP4 SLC17A5 CYP2C9 BAD MCRIP1 LAMA4 RPLP0 BAX MKI67 RPUSD4 QNG1 ZNF354B GH1 UPF3B CETP PPP4R4 ZNF141 KCNT2 SLC22A9 DDC DUSP3 GBP7 NSDHL CD58 SMC3 SYTL2 EXOSC8 INPPL1 CCDC158 SLC38A3 G0S2 ZC3H4 PRPF3 DCLK1 ADGRF5 IZUMO2 MARS1 CFTR SLC2A1 CBX4 YTHDC1 HTR2A ZFYVE16 CCN1 ITGAD KCNK4 EIF4EBP1 ADH1A CYB561A3 PRG4 CPS1 KCNK7 GCC2 GSTO2 CARD11 THRSP ACACB CASP3 DMAC2L DENND1B FASN IBTK KRT4 ANP32A UBLCP1 GXYLT1 CWC22 EPCAM PLAT PCK1 PRAMEF10 NEK7 CDKN1A NCAM1 MAP2K2 ZNF277 TEAD1 NFKBIA CYP19A1 MFN1 TNF CHST9 FA2H HMMR IKBIP KAT2A OR5AK2 GGH KAT6B TYMS GAA TUBB2A SKIL TSPO2 MMP7 NT5C TVP23B ARAF AARS1 HSD3B1 AP1G2 CCDC112 TCEA3 SLC22A4 REXO2 CLUH CARS1 HOXA2 PKLR SLC29A3 ABCG5 ALOX15B CLUL1 ATP1A1 MEPE SYT7 PTK2B CXCL2 SSB METTL4 GABBR1 IGFBP1 AR CHIA CDC25C LARS1 PHGDH SELENOP PMS1 CPM APP MEIS1 CFAP44 SLC23A1 PPIP5K2 DICER1 OPRPN ZNF615 RANBP2 ZNF644 AFM AZU1 ERRFI1 RPL3 MAN2B1 C1S ABCB4 CHRNA1 SF3B5 SETBP1 ABCG8 FADS1 MANEA SLC22A2 ART4 SLC51B HAAO HPSE2 GK NKTR PLXNA2 NET1 TTC33 MAP3K20 EPHB2 FDPS GABRA1 TACC3 DVL1 CASP8AP2 GABARAPL1 TLR4 CETN2 POLR2K CNR2 HSD17B3 NUDT12 SIGLEC10 TCIM STX18 MIS18BP1 ARHGAP44 ABCC2 SIGLEC9 AKR1B1 ZGRF1 PDCD10 MZB1 ALOX15 SLC25A13 ZNF629 DZIP3 RSRC2 CXCL10 ADORA1 DUSP1 DAO WNT10B CEP135 GPAM LMBRD1 TET2 CDH1 STON2 NUCB2 STC1 ABCC4 SIRT1 FER ZNRF4 WARS1 HSD11B1 MPDZ ITGAL CLDN1 GRHL1 NPPB ZP1 PRSS23 THOC7 EPM2AIP1 TRAPPC8 PYGM TGFB1 GPBAR1 SLC6A15 TARS1 ACOX1 BMP2 CYP51A1 OXR1 BAAT ASIC3 GOLPH3L CAPN10 COMT DOT1L DCPH1 SLC19A2 HECTD2 ZNF501 BCL2 CLYBL PCBP1 TNFRSF11B BCKDHB ABAT HDAC4 SOS1 ERBIN LMNTD1 PSMB2 CAT ZC3H12A BDH2 USP16 TRIP11 GABRA2 CD3E LRRK1 HMGCR PHF3 DDR2 BOD1L1 SNX2 ARHGAP12 CD33 GABRB3 DRD3 IGIP POR AIM2 SRD5A1 RAB11FIP2 NINL XRN1 IARS2 ZGPAT GOT2 PTPN11 THOC2 NOX4 DNMT3B TMEM123 ALAD WIZ FAAH RBM14 PRKD2 HLTF SUZ12 HSD17B10 CEP70 FOXO1 SFI1 ACADS SQLE MPHOSPH10 DPPA5 SECISBP2L C1GALT1C1 LTN1 NR1H4 TAOK2 CES2 UQCR11 RTF2 POSTN HEPACAM2 VPS37B RMDN2 SLC22A11 PAFAH1B3 TMF1 SLC5A6 FBXO41 MAGEA8 TRPA1 SLC43A1 PAX8 CEP83 OSGIN1 PDGFRA CDKN1B NDUFA5 ACP3 TRIM2 KRT7 SRGAP2B TRAIP ABCG1 LMAN1 AKR7L ORM2 BPIFB1 IL1R1 UVSSA ATM HCRTR2 SAMD9 EBF1 AKAP11 UBL3 GBP5 CCNC EEF1D CAPZA2 HAO2 ARHGEF9 HDAC5 KDM6B SMPD2 ADH4 CRH FPR2 GMPS PHF20L1 COX20 ACSL6 HAUS4 NR1H3 CYP2C19 ALPK2 G6PC1 HSD17B2 CYP4A11 ELOVL1 CCAR2 SLC25A46 ARAP2 PSMB6 LRRC40 CIDEC ACP1 MBIP SPG7 ZKSCAN8 PKN1 FAM133B XKR5 DNAJC3 GSTM3 ARHGAP29 ATP1A2 PRPF38B DSC2 AADACL2 PACS2 ZNF300 RASA2 NDUFB6 TRPV1 NNMT MTSS2 ITSN2 ISCU IYD IL6 CBLIF ZNF260 SENP6 RBBP4 ZBTB20 SLCO1B1 ANKAR GPRC5A LRRC58 CRTC3 CACNA1F GRIN1 ZMAT1 TXNIP SLC7A11 CR1L ABCC1 GCK FGD4 CRABP2 NMNAT1 ECHDC1 TLK1 SLC6A1 LGALS9C TENT4B SLC2A2 LPAR6 GPR22 IPMK MBL2 SLCO1B3 PRRG4 HTRA3 HRAS FAH NR3C2 ABCC5 BMPR2 GRIK1 FLACC1 CEBPA APEH FYB2 CGA GPX3 JRKL RIMOC1 BAIAP3 RUNX2 CEP162 MCF2L2 HNRNPLL PRKAA1 STXBP3 HP HSPG2 FLT4 ELOVL2 SF3B6 UGT1A1 NLRC5 DENND1C METAP2 JAK2 CDC20B ADAM10 KRTAP5-8 PYROXD1 PANK1 TRPC1 MEP1B ZNF354C EEIG2 TTPA UBE2Q1 CRP TAOK3 FABP7 RGMB LIPA PIK3C2G NOP53 PRPF6 DEPDC7 RELA ANKRD26 GRIK5 SCN3A CYP11B1 CD163 NIN MYO1B ZNF510 ITGB7 SIAE HJV UPF2 IFIH1 MLLT11 ANO5 S1PR5 EEF1G ABHD13 IL1A RRBP1 PCMTD1 NAMPT FOXN2 VMO1 DNAJC24 CCDC88A ELOVL7 TRIML2 ASIC1 MICU3 DIS3L NEXMIF CYP2C8 ZNF84 HSD17B13 ACADL KCNK5 COMMD8 TM7SF2 NOS3 H2AC1 RPL10L MCTP1 LSS MVK SLC35A3 SLC39A8 ZNF563 RXRB RIOX1 ALKBH1 DCHS1 NCBP2 LY6E HMOX1 SULT1B1 BCAT2 USP15 HGF AKR1C2 TCHP FGF1 FN1 URM1 ADGRG1 ATP11C SBF1 DPP4 FBN3 POLK CTSD CPT1A JUN CLTRN DRD2 CCDC14 SNTN ZFP14 SMC6 GNAS SLC22A25 LPAR5 PANK3 GOLIM4 ADORA2A CXCL1 PRKD1 HUWE1 EEA1 NFE2L2 GHITM CCDC69 BCAT1 STUM KIF17 RARB CNBD1 SULT2A1 BRDT SLC7A3 FABP9 SLC25A29 CYP26A1 BLID TMEM138 CYP2B6 GOLGB1 MLLT3 RFESD SLC39A10 DDIT3 VWC2L NR4A2 GSR SMC2 CDC42BPA CCN2 SUN2 FGB TPBG LACC1 CENPC SCN4A FBP1 TMEM117 RAD50 SLC38A2 MMP2 F13A1 CILP TTLL7 RHOD GPR31 ADRA1A PMCH LPAR3 PLIN4 BLVRB CDK6 DNMT3A CHD9 NTSR2 CD300LG SMAD3 FBLL1 CRISPLD1 TNFSF11 DMTF1 NR1I2 CNTRL PCSK6 ZNF345 TPX2 BTN3A1 IQGAP2 SLC3A2 SNAI1 CLK4 PEX11A NTRK3 MAP4K4 MLXIPL NGB BGLAP NAT2 MRPL54 IL33 FABP4 DGAT2 TRPV6 ATXN2L AQP9 SETMAR PLIN1 FAM8A1 FFAR2 IL4 EPHB4 USP25 POU5F1 GPR180 CYP2J2 SOD1 DBP RAB11FIP4 EIF4G2 MPO TDO2 CTSW PPP1R14B PPA1 THRA SRSF11 VARS1 CYP3A7 XAF1 DPH3 NFATC3 PDIK1L SCML1 FOLH1 KDR PLA2G2A GABRR2 PNN CDK2 CYP4F3 ALOX12 SLC6A9 RALGAPA1 CYP17A1 RXFP1 TRPM7 PXN ADGRG3 SEC62 CYP11A1 MCMDC2 F7 ZBTB11 S100G DSG1 HADHA ATXN3 PGLYRP2 SUPT16H LMBRD2 ELOVL6 CDK1 ARHGAP4 EVI5 TMEM47 ASXL1 ARL16 SCFD1 CLEC18A SC5D ZNF121 F11 DHCR7 CXCL8 KAT2B NOXRED1 PPWD1 RAB3IP NXF2 MAN1A2 SEPTIN9 AGBL2 CCL7 LAMTOR5 NRIP1 D2HGDH RB1CC1 PGR SLC36A4 FABP5 S100A8 FGFR2 HCAR1 SENP3 NQO1 SMARCAD1 AASS NOS2 FOS GAD2 GHSR AVPR1B CYP26B1 ACAT2 MAPK3 CSNK2B RRAD FLT1 ICAM1 CXCL3 PTH1R FABP1 PTGR1 ZNF146 BAK1 TPO CRYBB3 CRABP1 SCYL2 CEACAM8 P2RX4 PRCP AP1AR ORM1 NEK1 SLC36A1 BCO1 ABCA8 EPHX2 GSTA2 SF3A2 MGLL ZFC3H1 AGPAT2 SCRN2 SLC7A1 CPT2 IGSF11 ZDHHC17 IL4I1 SLC10A2 AKR1B10 GADD45G PHC3 TMX1 CPNE8 IMMP1L CCP110 ITPRID2 TAS1R1 TOP2A SLC1A1 GRAMD1C CEP290 ADA GFAP SOD2 HNRNPUL2 BLTP3B TRIM24 HSD3B2 OCLN DEFB1 PPIP5K1 ELOVL5 VEGFB TNRC6A CIAO2A RACK1 CRYBG3 AGXT2 MVD MYC SLCO2B1 LIF P2RY8 GNGT1 BRINP1 SLC37A2 PKM G2E3 HOOK1 NOL7 SGPL1 DRC8 MRPS2 CXXC5 ST14 NT5C3A ITGAV
